Paper: PMC8674650
Source: Rummagene, which extracts columns of genes from supplementary tables. Genes are given as human symbols even where the study used another organism, and not in the table's order.

Column: 7064179.f2.txt--Gene_name
Caption: Supplementary Table S2: differentially expressed genes treated by TF3 in primary granulosa cells  Click here for additional data file
Genes (447): HTR1D, TUBB8, NCF4, EVPL, FRMD7, ADRA2B, NALF2, ATOH1, WNT16, PROKR1, TMEM178B, ADAM33, GDF9, MKX, WDR86, SELP, CNBD2, WNT7A, RFX6, MROH2B, MS4A5, KIF4B, SLC6A4, GUCY2C, ITGB6, DNASE2B, RAB44, ACRBP, HAND1, CCDC62, FGD2, HUS1B, PDE3A, RBP7, FOXD4L1, STK31, KLK14, JAG2, CRYBB2, OTX2, CLCN1, PATE1, RGS18, DNAAF1, VCX2, IQUB, PGCKA1, TRPV5, SERPINB10, NLRP5, PDE2A, BTLA, ACCSL, SERINC4, DHRS9, APOA4, SYNDIG1L, CFAP206, SYCP3, C9orf152, SACK1C, SLC6A3, SDR42E1, F2, ZFYVE28, TRIM72, SLC20A1, INSYN2B, OTOR, ZNF385C, RCAN2, DRC7, ITGA2B, PADI6, VIL1, MUC5B, CNDP1, CAPN11, PCDHA5, CLEC7A, TNFRSF11A, OMG, SST, SERPINB5, INSM2, DDIT3, ATP2B2, SIGLEC1, HOXC10, HHATL, OTOL1, MYOD1, CR2, TRIM36, DPPA5, LDHAL6A, NR4A2, EBLN1, NKX3-2, FAM194C, APOL4, MUC13, PAX3, OR51I1, CHRM5, MORN3, OPN1SW, VSNL1, LGR5, GOLGA6A, TEX29, CPLX3, LDHAL6B, SLC10A6, RD3, CDC42EP1, TMEM151A, ATP1B4, MPL, CFAP276, AREG, SELPLG, MYLK3, FABP12, LDB2, MALRD1, EZHIP, FOXG1, PCP4L1, SPINK2, HOXA10, EDN1, GARIN1B, SOX30, SLC6A20, ANKUB1, SLC22A11, BYSL, PLA2G12B, BAAT, STK32B, ERRFI1, AVIL, LY9, EIF3CL, GPR25, NRG1, GPHRB, ACOT6, SPX, F11, GDPD3, ALPG, TNF, OR2A25, TAC4, LMAN1L, CD69, AMZ1, MMP17, TMPRSS7, HERPUD1, CYP7A1, KCNT1, TRIM31, TEAD4, KCNJ6, GFI1B, SPACDR, ELOA2, GARIN4, RBFOX3, SERPINC1, VWA3A, PKDREJ, TMEM40, GNAT1, FOXD4, SOWAHB, EPHA8, ZNF534, FCRL5, ZNF556, SOSTDC1, FAM153A, ATP10B, CEACAM4, LILRB5, PKD1L3, NUSAP1, CETP, ASIC4, NEUROG2, TLL2, LRRC18, RGPD5, GPBAR1, OR11H1, WNT6, TMEM119, F13B, H1-8, SMIM23, MAGEB1, ATP1A4, GJA9, IL10, CYP26A1, TRARG1, OR3A3, HORMAD2, IL13, SPDYA, RAB39A, ZP2, MTFR2, ADGRG7, SERF1B, CD300E, PROZ, AMPD1, UTS2, INAVA, IFNA5, GJB1, ZAR1L, ST8SIA6, WDR38, PPEF2, FGF18, DKK4, INHBA, SLCO2B1, FAM180A, ERMN, SLC6A12, CD33, CMTM2, F3, ABCC2, OR5B2, CYP2B6, MYADML2, IL19, HS3ST5, TOGARAM2, NCKAP1L, SLC6A7, GALNT14, GPR162, C9, GLYATL2, CCDC17, GPR82, KCNE3, GRIA2, SLC17A8, STAC2, DLX1, ZNF431, LRP1B, SPDYE1, DGKB, CDX2, CDK5R1, KLK11, GLT1D1, OLIG1, FOXQ1, MYO1F, FASLG, PKD1L1, IL5RA, PHOSPHO1, SLCO1A2, PLA2G2F, ZNF432, TMEM132E, GPR19, ATP2A1, FCRL6, NOTUM, ADAM30, MAB21L3, MATN4, HES1, RNF152, CHRNA4, SPDYC, PRAP1, CYP4B1, TLR9, PLIN1, HORMAD1, CCR6, TP53AIP1, CFAP141, DCAF4L1, CLEC5A, BOP1, CCR1, ACTL6B, SLAMF8, TMEM150B, ADAM32, H3C3, IQCN, TRPM6, ADD2, FOXD3, SFN, IRGC, RSPO2, SOWAHA, ADTRP, ARC, DPPA3, LRRC66, SCX, KCNK7, FAM177B, PMP2, HMX1, SLC22A13, GPR83, CD3G, TSPO2, STEAP1B, PTCRA, OTP, GP5, FCN3, IGDCC3, RSPO1, OR2K2, PTGDR2, F2RL3, TCAF2, MYBPHL, MEP1B, C1QTNF2, SH2D4B, FLI1, CCDC70, CASS4, HTR5A, SPRY4, SCNN1B, PEX5L, GSDMC, VSX2, SLC45A2, HEY1, SOX15, BNC1, HSPA8, MYO1A, CHRNA3, DRC2, CEBPA, FOXL1, HGD, SLC6A13, FOXE3, CFAP161, ALLC, TECTA, ZC3H11D, CRIPTO, MGAM, IFNA2, RHOH, ZNF705A, DNAH11, ORM2, EFNB1, SVOPL, ID3, MLNR, BTN1A1, HHIPL2, GABRR1, TEF, DSCAML1, TREM2, AIPL1, IER5L, NKAIN3, PYY, DOK2, SH2D7, PBX4, LAIR1, CNR1, CHAC1, LAT2, LSMEM1, MRAP2, MIA, CC2D2B, PLPP2, RCVRN, C5AR2, ASB15, VSIG2, DCAF12L1, PRKAG3, CLDN19, PYGM, KRT79, KIAA1614, KIT, FSCN3, COL11A2, PLEKHA6, FGF17, MOS, BNIPL, MPZL2, GJD4, STAB1, SERPINA6, GTPBP6, CYP4F12, GHSR, TTC22, C1orf116, CCL4, DNAH12, CHD5, PCSK2, FRZB, RHEX, WT1, FNDC7, SLC35F3, SLIT1, GCNA, IZUMO1R, NLRP4, NLRP13, NOVA2, SYCP2, MAFB, FCAMR, PTGIR, ZAR1
